Paper: PMC11172684
Gene lists read by software from the paper's tables and supplementary files (Rummagene). Names were converted to human gene symbols, whatever the organism studied; row order is not kept.

Column: ac3c04116_si_002.xlsx-Sheet1-feature_id_explore
Genes (89): ADA, ARTN, AXIN1, CASP8, CCL11, CCL13, CCL19, CCL2, CCL20, CCL23, CCL25, CCL28, CCL3, CCL4, CCL7, CCL8, CD244, CD274, CD40, CD5, CD6, CD8A, CDCP1, CSF1, CST5, CX3CL1, CXCL1, CXCL10, CXCL11, CXCL5, CXCL6, CXCL9, DNER, EIF4EBP1, FGF19, FGF21, FGF23, FGF5, FLT3LG, GDNF, HGF, IFNG, IL10, IL10RA, IL10RB, IL12B, IL13, IL15RA, IL17A, IL17C, IL18, IL18R1, IL1A, IL2, IL20, IL20RA, IL22RA1, IL24, IL2RB, IL33, IL4, IL5, IL7, KITLG, LIF, LIFR, LTA, MMP1, MMP10, NGF, NRTN, NTF3, OSM, PLAU, S100A12, SIRT2, SLAMF1, STAMBP, SULT1A1, TGFA, TGFB1, TNFRSF11B, TNFRSF9, TNFSF10, TNFSF11, TNFSF12, TNFSF14, TSLP, VEGFA

Column: ac3c04116_si_002.xlsx-Sheet1-feature_id_target
Genes (77): ADA, ARTN, AXIN1, CCL11, CCL13, CCL19, CCL2, CCL20, CCL23, CCL25, CCL28, CCL3, CCL4, CCL7, CCL8, CD244, CD274, CD40, CD5, CD6, CD8A, CDCP1, CSF1, CST5, CX3CL1, CXCL1, CXCL10, CXCL11, CXCL5, CXCL6, CXCL8, CXCL9, DNER, FGF19, GDNF, HGF, IFNG, IL10, IL10RA, IL10RB, IL12B, IL13, IL17A, IL17C, IL18, IL2, IL20RA, IL2RB, IL33, IL4, IL5, IL6, IL7, KITLG, LIF, LIFR, LTA, MMP10, NGF, NRTN, NTF3, OSM, S100A12, SIRT2, SLAMF1, STAMBP, SULT1A1, TGFA, TNF, TNFRSF11B, TNFRSF9, TNFSF10, TNFSF11, TNFSF12, TNFSF14, TSLP, VEGFA
